Source: Rummagene, which extracts columns of genes from supplementary tables. Genes are given as human symbols even where the study used another organism, and not in the table's order.

Genes (468): ACSL5 ADAR ADGRE5 AIM2 AKAP7 ALAS1 ALPK1 ANKRD22 ANXA3 APOBEC3A APOBEC3G APOL1 APOL2 APOL3 APOL4 APOL6 ASCC3 ASCL2 ASPHD2 ASS1 ATF3 ATF5 ATP10D B2M B4GALT5 BACH1 BAK1 BATF2 BATF3 BCL2A1 BCL6 BIRC3 BMAL1 BMAL2 BMPER BST2 BTN2A2 BTN3A1 BTN3A2 BTN3A3 C1QA C1QB C1R C1S C2 C4A C5orf15 CA11 CA13 CALCOCO2 CASP1 CASP10 CASP12 CASP14 CASP2 CASP3 CASP4 CASP5 CASP7 CASP8 CASP9 CBR3 CCDC68 CCL2 CCL22 CCL5 CCL7 CCL8 CCND1 CCND2 CD274 CD38 CD40 CD47 CD69 CD7 CD74 CD80 CDKN1A CEACAM1 CERS6 CFB CFH CFHR1 CH25H CLEC10A CLIC2 CLIC4 CNDP2 CSF1 CSF2RB CTSC CTSL CTSO CTSS CTSZ CUL1 CX3CL1 CXCL10 CXCL11 CXCL16 CXCL9 CYLD DAPP1 DDX60 DDX60L DECR1 DENND1A DENND1B DESI1 DHX58 DLAT DNASE1L3 DNPEP DPYD DRAM1 DTX3L DUSP3 DUSP5 DYNLT1 EDEM1 EDN1 EDNRA ENPP2 EPB41L4A EPSTI1 ERAP1 ERAP2 ETV7 FAM107A FAM111A FAS FBP1 FBXO6 FCGR1A FEM1C FFAR2 FGL2 FLT3LG FPR1 FPR2 FST FZD5 G3BP2 GABBR1 GADD45B GALNT6 GBP1 GBP2 GBP3 GBP4 GBP5 GCH1 GCNT1 GIMAP4 GIMAP5 GIMAP6 GK GLRX GLS GLUL GM2A GOLM1 GRAMD2B GSDMA GSDMB GSDMC GSDMD GSDME GUCY1A1 HAPLN3 HCAR2 HCAR3 HEG1 HERC6 HLA-C HLA-DMA HLA-DMB HLA-DOA HLA-DOB HLA-DPA1 HLA-DPB1 HLA-DQA1 HLA-DQB1 HLA-DRA HLA-DRB1 HLA-DRB3 HLA-DRB4 HLA-E HLA-F HSD11B1 ICAM1 ID4 IDO1 IFI16 IFI27 IFI30 IFI35 IFI44 IFI44L IFI6 IFIH1 IFIT1 IFIT2 IFIT3 IFIT5 IFITM1 IFITM2 IFITM3 IKBKE IL10RA IL12RB1 IL15 IL15RA IL18BP IL1B IL1RN IL32 IL4R IL6 IL7 IL7R INPP1 IRF1 IRF2 IRF7 IRF8 IRF9 ISG15 ISG20 ITGAL ITGB7 ITK JAK2 KARS1 KCTD14 KIAA0040 KLF4 KYNU LACTB LAMP3 LAP3 LCP2 LGALS3BP LGALS9 LGMN LIMK2 LMNB1 LXN LY6E MAP3K7CL MARCKSL1 MCL1 MCUB MICB MLKL MOV10 MR1 MSRB1 MT1F MT1G MT1H MT1X MT2A MTHFD2 MTTP MUC1 MVP MX1 MX2 MXRA5 MYD88 MYOF N4BP2L1 NADK NAMPT NBN NEMP1 NLRC5 NMI NNMT NOD2 NT5E NUB1 OAS1 OAS2 OAS3 OAZ3 OGFR OPTN P2RX7 P2RY13 P2RY14 PAK1 PANX1 PARP11 PARP12 PARP14 PARP3 PARP8 PARP9 PAX1 PCLO PCYT1A PDCD1LG2 PDGFA PFKP PHF11 PHLDA2 PIM1 PJVK PLA1A PLA2G4C PLAAT4 PLAUR PLEK PLEK2 PLEKHO1 PLSCR1 PMAIP1 PML POLR3D PPA1 PRKAR2B PROCR PRPS2 PRRG4 PSAT1 PSMA2 PSMA4 PSMB10 PSMB8 PSMB9 PSME1 PSME2 PSTPIP2 PTGS2 PTPN1 PTPN2 RAB27B RAB5IF RALA RALB RBCK1 RCN1 RERE RFX5 RGCC RGS1 RGS3 RHBDF2 RHOBTB3 RIGI RIPK2 RMC1 RNF114 RNF144B RNF19B RNF213 RNF24 RSAD2 RSPO3 RTP4 SAMD4A SAMD9L SAMHD1 SAT1 SCML1 SCO2 SCPEP1 SCYL3 SECTM1 SELL SEPTIN4 SERPINB9 SERPING1 SFT2D2 SHFL SIK1 SLAMF1 SLAMF7 SLAMF8 SLC12A7 SLC15A3 SLC1A5 SLC25A22 SLC25A28 SLC2A3 SLC2A6 SLC31A2 SLC37A1 SLC6A12 SLC7A5 SLFN5 SMCO4 SNTB2 SNX10 SOCS1 SOCS3 SOD2 SP100 SP110 SP140 SP140L SPTLC2 SPTLC3 SQOR ST3GAL5 STAT1 STAT2 STAT3 STEAP4 STOM STX11 TAP1 TAP2 TAPBP TAPBPL TBX21 TDRD7 TEAD4 TENT5A TGM2 TJP2 TLR2 TLR3 TLR7 TLR8 TMEM109 TMEM140 TMPRSS3 TNF TNFAIP2 TNFAIP3 TNFAIP6 TNFRSF1B TNFSF10 TNFSF13B TRAFD1 TRANK1 TREX1 TRIB1 TRIB2 TRIM14 TRIM21 TRIM22 TRIM25 TRIM31 TRIM38 TRIM5 TYMP UBA7 UBE2L6 UBE2Z USP15 USP18 USP6NL VAMP5 VCAM1 VPS9D1 VRK2 WARS1 WDR25 XAF1 XPNPEP1 XRN1 ZFP36 ZNFX1
Column: mmc1.xlsx-Gene_list-Gene_Symbol

Paper: PMC13676704
